Paper: PMC6883077 (part 9 of 10)
Source: Rummagene, which extracts columns of genes from supplementary tables. Genes are given as human symbols even where the study used another organism, and not in the table's order.

Column: 41467_2019_12713_MOESM6_ESM.xlsx-flat_sets_of_top_genes-Unnamed_84
Caption: GE dataset of human DLBCL samples available at time of this analysis with 498 patients**3**  Supplementary Data 3
Genes (2211): A2M, AAMDC, AAMP, AARS2, AASS, ABCB11, ABCB5, ABCC8, ABCC9, ABCG1, ABHD17A, ABI2, ABI3, ABR, ABTB3, ACAA1, ACAD10, ACAT1, ACBD3, ACE, ACER1, ACKR1, ACOT11, ACOX2, ACSL4, ACSM5, ACTA2, ACTB, ACTG2, ACTL9, ACTN1, ACTN2, ACTN4, ACYP1, ADA, ADAM11, ADAM17, ADAM19, ADAMTS10, ADAMTS14, ADAMTS9, ADAMTSL1, ADAMTSL4, ADAP2, ADAT3, ADCY1, ADCY9, ADD2, ADGRE1, ADGRF5, ADRA2C, AEN, AFF3, AFG2A, AGAP2, AGAP3, AGER, AGFG1, AGPAT3, AGPAT4, AHI1, AHNAK, AHNAK2, AHSG, AIF1L, AJAP1, AJUBA, AK4, AKAP10, AKAP12, AKAP13, AKAP8L, AKIRIN2, AKT3, ALDH1B1, ALDH4A1, ALDOA, ALOX12B, ALPK1, ALPK3, ALS2CL, ALX3, AMN, AMOTL1, ANAPC15, ANGPTL2, ANGPTL3, ANHX, ANK3, ANKH, ANKRD11, ANKRD2, ANKRD24, ANKRD40, ANKRD53, ANKS4B, ANO6, ANO8, ANP32A, ANTXR1, ANTXR2, ANXA1, ANXA9, AOC3, AP1AR, AP1B1, AP1M1, AP1S1, AP1S3, AP3S1, AP5M1, APC, API5, APOBEC2, APOBEC3G, APOBR, APOC2, APP, ARF3, ARG2, ARHGAP20, ARHGAP24, ARHGAP27, ARHGAP33, ARHGDIA, ARHGEF11, ARHGEF17, ARHGEF2, ARHGEF28, ARID1A, ARID1B, ARID4B, ARID5B, ARIH1, ARL17A, ARL4C, ARMC9, ARMCX2, ARMCX3, ARNT, ARNT2, ARPC4, ARSF, ARSL, ASCL1, ASIC1, ASPSCR1, ATF3, ATF4, ATL3, ATOH8, ATP12A, ATP1A2, ATP1B3, ATP2B2, ATP2B3, ATP2B4, ATP5F1A, ATP5MC2, ATP5MF, ATP5PO, ATP8B4, ATPSCKMT, ATXN7L1, AUNIP, AUTS2, AVEN, AVIL, AVP, AVPR2, AZI2, B2M, B3GALT2, B3GNT7, B4GALT2, B4GALT4, BAAT, BABAM2, BACE1, BAHCC1, BAIAP2L2, BAP1, BAZ1A, BAZ1B, BBOF1, BCAP29, BCAT1, BCAT2, BCHE, BCL2, BCL2L11, BCL2L2, BCL6, BDNF, BDP1, BEX1, BEX5, BHLHE41, BLTP1, BLTP2, BLTP3A, BMP1, BMP8B, BOC, BORCS8-MEF2B, BPTF, BRD2, BRD3OS, BRF1, BRIX1, BRME1, BRPF3, BSDC1, BSND, BTBD10, BTBD17, BTF3, BTN2A2, BUD23, BUD31, BZW1, C10orf53, C11orf58, C11orf71, C16orf89, C19orf44, C19orf73, C1GALT1, C1QBP, C1QL1, C1QTNF6, C1QTNF7, C1S, C1orf50, C1orf56, C21orf58, C2orf72, C2orf80, C4A, C5orf22, C5orf58, C6orf58, C9orf40, CA13, CA8, CACNA1C, CACNA1H, CACNG4, CADPS, CALCB, CALCOCO2, CALD1, CALM1, CAMK2B, CAMK2D, CAMK2G, CAMKK1, CAMSAP1, CAMTA1, CANX, CAP2, CAPG, CAPN12, CAPN3, CAPZB, CARD14, CARD8, CARF, CARS2, CASR, CASZ1, CATSPERT, CBS, CBX2, CBX5, CBX6, CBY1, CBY2, CC2D1A, CC2D2B, CCBE1, CCDC12, CCDC120, CCDC167, CCDC18, CCDC3, CCDC40, CCDC59, CCDC61, CCDC71, CCDC8, CCDC9, CCDC93, CCKAR, CCL2, CCM2L, CCNG2, CCNI, CCNL1, CCNL2, CCP110, CCSAP, CCT2, CD22, CD27, CD276, CD320, CD3E, CD44, CD58, CD82, CD99L2, CDA, CDC14A, CDC25C, CDC27, CDC37, CDC42EP2, CDC42EP4, CDH15, CDH19, CDH4, CDK1, CDK12, CDK2AP2, CDK9, CDKL5, CDKN2C, CDPF1, CDX2, CEBPZ, CELA1, CELA3A, CEP104, CEP164, CEP295, CEP57, CEP57L1, CEP63, CEP89, CFAP221, CFAP36, CFAP410, CFAP45, CFAP53, CFAP73, CFI, CFL2, CFLAR, CHD1L, CHD3, CHERP, CHGA, CHGB, CHI3L1, CHIT1, CHMP1A, CHMP2A, CHRNA3, CHRNE, CHST11, CHST3, CHST7, CIAO3, CIMAP1B, CIMIP6, CIRBP, CISD3, CITED2, CIZ1, CKAP4, CLASP2, CLCNKB, CLDN11, CLDN14, CLDN22, CLDN4, CLDND2, CLEC3B, CLEC4M, CLEC7A, CLIP1, CLIP4, CLN6, CLPTM1L, CLRN3, CLTA, CLTB, CMIP, CNGB1, CNIH4, CNN1, CNNM2, CNOT12, CNOT2, CNTF, CNTRL, CNTROB, COBLL1, COL11A2, COL13A1, COL14A1, COL24A1, COL4A5, COL5A2, COL6A1, COL9A1, COLGALT1, COMMD5, COMP, COMTD1, COP1, COPB1, COQ8A, COX15, COX6B2, COX7A1, CPM, CPSF2, CPZ, CR2, CRACDL, CRB2, CREB1, CREBZF, CREM, CRHR1, CRK, CROCC, CRTC2, CRY2, CRYGD, CSDE1, CSE1L, CSF1, CSF2RA, CSMD2, CSMD3, CSNK1A1, CSNK2A1, CSPG4, CSRNP1, CSRP1, CST1, CSTF3, CTAG2, CTCF, CTDSPL, CTDSPL2, CTLA4, CTNNB1, CTRB1, CTSG, CTU2, CUEDC2, CUL1, CUL4B, CUL5, CXCL8, CXXC4, CXorf38, CYB5R3, CYB5R4, CYBB, CYLD, CYP19A1, CYP21A2, CYP4F22, CYSLTR1, CYTH3, CYTH4, DAB2IP, DACT3, DBF4B, DBH, DCAF1, DCAF11, DCDC2, DCLK1, DCLK2, DCST1, DCTD, DCTN6, DCUN1D1, DCUN1D2, DCUN1D4, DDAH1, DDI1, DDIT4, DDR2, DDX17, DDX18, DDX24, DDX27, DDX3X, DDX42, DEFB103B, DES, DGCR6, DGCR6L, DHFR, DHRS3, DHRSX, DHX30, DHX34, DHX35, DIMT1, DIP2A, DIPK1B, DIPK2B, DKC1, DKK3, DKKL1, DLC1, DLEC1, DLG1, DLG4, DLG5, DLL3, DLL4, DLX2, DLX4, DMAC2L, DMP1, DMPK, DMRTA1, DNAAF1, DNAH12, DNAH7, DNAJA1, DNAJB5, DNAJB6, DNAJC1, DNAJC21, DNAJC27, DNAJC3, DNASE1, DND1, DNM1, DNPH1, DOCK2, DOCK4, DOCK6, DOK2, DPF1, DPP8, DPT, DPY19L1, DRAP1, DRC8, DSEL, DSG3, DST, DSTN, DTNA, DTNBP1, DTWD1, DTX2, DTX3, DUOX1, DUSP26, DUSP3, DUSP4, DVL3, DYNLT3, DYRK3, E4F1, ECHDC1, ECM1, EDA, EDF1, EEA1, EEF1A1, EEF1D, EFCAB13, EFCAB14, EFCAB6, EFCC1, EFHD2, EFNA2, EFNB3, EGFL7, EGFR, EGLN2, EGR3, EGR4, EHBP1, EHD1, EHD2, EID1, EIF3F, EIF3M, EIF4B, EIF4E, EIF4E2, EIF4E3, EIF4G3, EIF5B, ELN, ELOA, EMCN, EMILIN2, EML2, EML3, EMX2, ENDOV, ENO3, EOLA1, EP300, EP400, EPB41L2, EPHA5, EPHA7, EPHB1, EPHB2, EPO, EPOR, EPS8L1, ERC2, ERICH1, ERN1, ESF1, ESPN, ESYT2, ETS1, ETS2, ETV1, ETV2, EVA1B, EVI5, EXOC7, EXOSC3, EXT1, EYA2, EZR, F10, F12, FAAP100, FAAP20, FABP2, FADS1, FAM111A, FAM120A, FAM120AOS, FAM124A, FAM131A, FAM131C, FAM161A, FAM167A, FAM174C, FAM181B, FAM204A, FAM20A, FAM241B, FAM76B, FANCB, FAS, FASN, FBLN1, FBXO32, FBXO38, FBXO44, FBXW7, FCGR2B, FCGR2C, FCGR3A, FCN1, FCRL2, FDFT1, FERMT2, FEZF2, FFAR3, FFAR4, FGD2, FGF10, FGF17, FGF18, FGF2, FGF9, FGFR2, FGFR4, FHAD1, FHOD1, FIBP, FILIP1, FIP1L1, FKBP11, FKBP1A, FLNA, FLNC, FLOT1, FLRT1, FMN1, FMN2, FOXC1, FOXE1, FOXF1, FOXG1, FOXJ3, FOXK1, FOXK2, FOXL1, FOXP1, FOXP2, FOXP3, FOXP4, FPGS, FRAS1, FSHB, FSTL3, FTSJ1, FURIN, FUT5, FXR1, FXR2, FXYD1, FXYD2, FXYD6, FZD1, FZD2, FZD7, GABARAPL1, GABRB3, GADD45B, GADD45GIP1, GAL, GALNT1, GALNT5, GAMT, GAP43, GAPVD1, GARIN1B, GARIN2, GARNL3, GAS1, GASK1A, GATA2, GATA5, GBP1, GBP2, GBP5, GCFC2, GCKR, GDE1, GDF15, GDNF, GEM, GEMIN6, GFRA1, GGTLC1, GIMAP1, GJC2, GK, GK5, GLB1L, GLI3, GLIPR1L1, GLP1R, GMEB1, GMPPB, GNA12, GNA14, GNAS, GNB1, GNB4, GNGT2, GNL2, GNL3, GNL3L, GNPTG, GNS, GOLM2, GON4L, GOPC, GP6, GPALPP1, GPANK1, GPC4, GPC6, GPER1, GPM6A, GPM6B, GPR132, GPR135, GPR155, GPR157, GPR161, GPR39, GPR78, GPRASP2, GPSM3, GPT, GREM1, GRIK5, GRIN1, GRIPAP1, GRK1, GRK2, GRK5, GRK6, GRSF1, GRWD1, GSC, GSN, GSPT1, GSTM5, GSTO1, GTF2A1L, GTF2F2, GTF3C4, GTPBP6, GTSE1, GUCA2A, GUCY1A1, GZMH, GZMK, H1-4, H2AC18, H2AC8, H2AJ, H2AX, H2AZ1, H3C1, H4C11, H4C9, H6PD, HAGH, HAND1, HAND2, HAS3, HBG1, HCFC1, HCRT, HDAC9, HDLBP, HECA, HELZ2, HEMK1, HERC2, HES1, HEXA, HFE, HGD, HGF, HGSNAT, HIF3A, HIPK3, HLA-B, HLA-F, HLA-G, HLCS, HMCN2, HMG20B, HMGA2, HMGB1, HMGB2, HMGCLL1, HMGCS1, HMGCS2, HNF1A, HNRNPA1, HNRNPC, HNRNPD, HNRNPDL, HNRNPH1, HNRNPL, HNRNPM, HNRNPU, HNRNPUL1, HNRNPUL2, HOMER3, HOXB4, HOXD13, HOXD8, HOXD9, HPCAL4, HPS1, HRCT1, HS2ST1, HS3ST1, HSD17B12, HSF1, HSPA12A, HSPA2, HSPA5, HSPA6, HSPB2, HSPB6, HSPD1, HTR1A, HTR1D, HTR2A, HTR3A, HTR6, HUNK, HUWE1, HYCC2, HYDIN, IBA57, ICE2, ID1, ID2, IDI1, IER2, IFI16, IFI6, IFNW1, IFT27, IFT38, IFT43, IFT54, IGF1, IGF2BP1, IGFBP1, IGFBP5, IGFBP7, IGFN1, IGIP, IGK, IKZF1, IL11, IL17RC, IL17RE, IL1RN, IL20RB, IL22RA1, IL23A, IL25, IL32, IL5, IL6ST, ILK, ILRUN, ING5, INPP5J, INPP5K, INSM2, INTS1, INTS11, INTS12, INTS5, IPO9, IQCC, IQCF1, IRAG1, IRF3, IRGQ, ITGA2B, ITGA5, ITGA7, ITGA8, ITGB1, ITGB2, ITGB4, ITPKC, ITPR1, IZUMO4, JAG1, JAK1, JAK3, JAM3, JMJD7-PLA2G4B, JPH2, JSRP1, JUND, JUP, KALRN, KANSL3, KAT5, KATNAL2, KAZN, KCNA6, KCNC3, KCNC4, KCNE1, KCNH7, KCNIP2, KCNJ11, KCNJ15, KCNJ8, KCNK1, KCNK17, KCNK3, KCNK9, KCNMA1, KCNMB1, KCTD18, KCTD5, KDM4B, KDM6B, KHK, KIAA0513, KIF13A, KIF18A, KIF1B, KIF1C, KIF5B, KIF5C, KIRREL1, KIRREL2, KISS1, KIZ, KLC1, KLC3, KLF16, KLF6, KLF9, KLHDC10, KLHL2, KLHL21, KLHL35, KLHL4, KLHL5, KLHL6, KLK12, KLK14, KLK4, KLRK1, KMT2C, KNDC1, KNOP1, KPNA6, KRT24, KRT74, KRTAP4-5, KSR1, LACC1, LACTB, LAMA2, LAMA4, LAMA5, LAMB1, LAMP5, LARGE1, LARP1, LARP1B, LARP4, LARP6, LARP7, LARS1, LBX1, LCK, LCNL1, LCP2, LDB3, LDLR, LEO1, LEPROTL1, LGI4, LGSN, LHX9, LILRA2, LILRA5, LILRB2, LIMD1, LIMS1, LIN52, LLGL1, LMAN1, LMF1, LMNA, LMO3, LMOD1, LOC730098, LOXL3, LOXL4, LPAR3, LPIN1, LPP, LRATD1, LRCH2, LRFN5, LRG1, LRIG1, LRP1, LRRC3, LRRC34, LRRC4B, LRRC7, LRRC75A, LRRN2, LRRTM2, LSM4, LSMEM2, LSS, LST1, LTBR, LUC7L, LUC7L2, LUZP1, LYLDT1, LYN, LYPD5, LZTS1, LZTS2, MAB21L2, MACF1, MACROH2A1, MAGEA2, MAGI1, MAGI2, MAGI3, MAML1, MAN1A2, MAN1B1, MAP1B, MAP2K7, MAP3K2, MAP3K20, MAP3K8, MAP4, MAP4K1, MAP4K3, MAP4K4, MAP4K5, MAP7D3, MAPK8, MAPK8IP2, MAPK8IP3, MAPKAPK2, MASP2, MAST2, MASTL, MATR3, MAVS, MBD2, MBD6, MBNL1, MBNL2, MCL1, MCM3AP, MCM4, MCM5, MCM8, MDFIC, ME2, MECP2, MED12, MED6, MED9, MEF2D, MEIS1, MESD, METAP1, METRN, METTL2B, METTL5, METTL9, MEX3A, MEX3D, MFAP2, MFAP3L, MFAP4, MGP, MIDEAS, MINK1, MIPOL1, MISFA, MKI67, MKLN1, MLLT1, MLLT10, MLXIPL, MMAA, MMP14, MMP2, MMP23B, MMRN2, MMUT, MND1, MNS1, MOAP1, MOB3A, MOCS2, MOG, MORF4L2, MORN4, MOSPD1, MPIG6B, MPP1, MPP7, MPRIP, MRFAP1L1, MRGPRF, MROH6, MRPL1, MRPL19, MRPL20, MRPL38, MRPS15, MRPS23, MRPS26, MRPS7, MSR1, MSRB3, MTA1, MTAP, MTERF4, MTHFD1L, MTIF3, MTMR3, MTMR8, MTREX, MTRF1, MTSS2, MUC2, MXD1, MXRA7, MXRA8, MYADM, MYC, MYCBP2, MYDGF, MYH11, MYH14, MYH15, MYL9, MYLK, MYLK3, MYO15B, MYO19, MYO1A, MYO9B, MYOD1, MYOT, MYRIP, MYT1, NAALADL1, NAB1, NACC1, NADSYN1, NAIF1, NAP1L1, NAP1L5, NAT9, NATD1, NAV2, NBAS, NBN, NBPF3, NCAM1, NCAPH2, NCOR2, NCR2, NDC80, NDE1, NDRG2, NDUFAF5, NDUFS5, NEFH, NEGR1, NEK11, NEK9, NENF, NES, NEU3, NF1, NFAM1, NFATC4, NFIA, NFIB, NFIX, NFKB2, NFKBIA, NFYB, NHERF2, NHSL3, NIBAN1, NIBAN2, NIFK, NIN, NKTR, NKX1-1, NKX3-1, NKX3-2, NLGN2, NNT, NOCT, NONO, NOP9, NOS2, NPAS1, NPAS3, NPBWR1, NPC1L1, NPIPB3, NPR2, NPY1R, NR0B2, NR4A3, NRAP, NRBF2, NRDE2, NRF1, NRG2, NRP2, NRXN1, NRXN3, NSD3, NSMF, NT5E, NTN1, NTN3, NUCLEOLIN, NUDC, NUDT12, NUDT22, NUDT4B, NUF2, NUP133, NUP188, NUP210, NUP88, NUTF2, NXF2, NXN, NXPH3, NYAP2, NYX, OAZ1, OAZ2, OBSL1, ODF2L, OGFR, OGN, OPA3, OPN4, OPRK1, OPTN, OR1J2, OR7A17, OR7C1, OSBP2, OSBPL8, OSCP1, OSGEP, OTOF, OTOP2, OTUD1, OTX1, OVOL3, OXTR, P2RY6, PACRG, PADI4, PAFAH1B1, PAICS, PAIP1, PALB2, PALLD, PAM, PAPOLA, PAPPA, PAPPA2, PARD3, PARD3B, PARD6A, PARP1, PARP14, PARVA, PARVG, PATL1, PAX3, PAX8, PAXX, PBX1, PBX2, PBX4, PBXIP1, PCBP1, PCDH12, PCDH17, PCDH7, PCDHB1, PCDHB5, PCIF1, PCM1, PCMT1, PCNX1, PCNX3, PCP4, PCYT2, PDAP1, PDCD5, PDCD7, PDE1C, PDE4C, PDE4D, PDE4DIP, PDE5A, PDE7A, PDE8A, PDGFD, PDHA1, PDIA2, PDIA3, PDIA5, PDIA6, PDK1, PDLIM4, PDLIM7, PDXK, PDZD2, PDZD4, PEAR1, PECAM1, PELI1, PELO, PERM1, PES1, PEX11G, PEX13, PEX14, PGR, PHACTR2, PHAF1, PHF11, PHF20L1, PHKA2, PHLDA1, PHLDB1, PHLDB2, PHPT1, PIAS1, PICALM, PID1, PIGC, PIGQ, PIGY, PIK3CA, PIM3, PIP, PIP4K2B, PIRT, PITPNM2, PITRM1, PIWIL2, PKD1, PKD1L2, PKIA, PKM, PLAAT4, PLAC9, PLCD3, PLCG1, PLCXD1, PLD4, PLEKHA3, PLEKHG5, PLGLB2, PLIN5, PLN, PLOD1, PLSCR1, PLSCR2, PLXNB1, PML, PNRC2, POFUT2, POFUT3, POGK, POLD4, POLR2A, POLR2B, POLR3A, POLR3E, POPDC1, POU2F1, POU6F1, PPARD, PPEF2, PPFIA3, PPP1R12A, PPP1R12C, PPP1R14A, PPP2R2C, PPP3CC, PPP3R1, PPP4R3A, PRAF2, PRAM1, PRAME, PRDM14, PRELID1, PRELP, PREP, PREPL, PRKAA2, PRKAG3, PRKAR2A, PRKD2, PRKD3, PRKG1, PRMT2IP, PRNP, PROP1, PRPF3, PRPF38A, PRPF40A, PRPH, PRR14L, PRR5L, PRRC2A, PRRC2B, PRRT1, PRSS3, PRUNE2, PRX, PSAP, PSEN2, PSMA3, PSMA4, PSMC3, PSMD10, PSMD3, PSPN, PTBP1, PTCRA, PTGES, PTK2B, PTMA, PTMS, PTN, PTP4A2, PTPN11, PTPN14, PTPN3, PTPRF, PTPRN, PTPRO, PUM1, PURB, PUS7L, PVR, PWWP2B, PYGO2, QKI, QSOX1, QTMAN, RAB14, RAB23, RAB27A, RAB28, RAB30, RAB37, RAB3B, RAB5A, RABEP2, RAD23B, RAMP1, RANBP3, RANGRF, RAP1GAP, RAP2A, RAPGEF2, RARA, RARRES2, RARS2, RASA2, RASAL3, RASEF, RASIP1, RASSF1, RASSF8, RBBP8NL, RBBP9, RBFOX2, RBM10, RBM17, RBM24, RBM25, RBM26, RBM28, RBM34, RBM45, RBMS1, RBMS2, RBPJ, RBPMS, RBPMS2, RC3H2, RCC1, RCC2, RCN3, RCOR1, RCOR2, RDX, RECQL5, REEP1, REG1A, RELT, REPIN1, REPS1, RERE, REV3L, REX1BD, REXO1, REXO2, RFLNA, RFX1, RFXANK, RGCC, RGPD1, RGS14, RGS16, RGS3, RGS5, RGS6, RHBDF1, RHBDL2, RHEB, RHOB, RHOBTB3, RHOJ, RIC8B, RIMBP3, RIN3, RIPK4, RNF145, RNF19B, RNF207, RNF212, RNF213, RNF215, RNF216, RNF6, RO60, ROBO2, ROR2, RPE, RPL17, RPL18, RPL3L, RPL4, RPLP1, RPS17, RPS19, RPS24, RPS25, RPS27A, RPS27L, RPS28, RPS4X, RPS7, RPS9, RRM1, RRP1, RRP1B, RSL1D1, RSL24D1, RSPO3, RSRC2, RSU1, RTBDN, RTKN, RTL5, RTL9, RTN4RL1, RUBCNL, RUFY3, RUNX1, RUNX1T1, RUNX2, RXFP1, S100A8, SAFB, SALL4, SAMD1, SAMD4A, SAMD4B, SAMHD1, SAP18, SAP30, SAP30L, SART1, SASH1, SATB1, SAYSD1, SBDS, SBSPON, SCAF4, SCCPDH, SCG2, SCN5A, SCN7A, SCNN1G, SCO2, SCRG1, SCRN2, SCUBE2, SCYL1, SDCCAG8, SEC11A, SEC14L1, SEC23A, SEC23B, SEC61A1, SEC62, SEL1L, SELE, SELENOI, SEMA3A, SEMA3B, SEMA4C, SERBP1, SERF1A, SERF2, SERINC1, SERPINA3, SERPINB9, SERTAD4, SESTD1, SETDB2, SF3A3, SFI1, SFRP1, SFRP2, SFRP5, SGF29, SGK2, SGK3, SGSH, SH3GLB2, SHC1, SHC3, SHD, SHISAL2A, SHLD1, SHMT1, SHROOM1, SIGLEC7, SIGLEC9, SIK3, SIN3A, SIPA1L2, SIRAL2, SIRT2, SIX5, SKA3, SKAP2, SKIC3, SKP1, SLA, SLC11A1, SLC17A9, SLC1A2, SLC1A4, SLC22A17, SLC24A3, SLC25A12, SLC25A27, SLC25A30, SLC25A36, SLC25A37, SLC27A5, SLC2A4, SLC30A1, SLC35E2B, SLC35F1, SLC35F6, SLC38A12, SLC39A8, SLC48A1, SLC49A3, SLC4A7, SLC66A1, SLC6A15, SLC7A1, SLC7A8, SLC9A9, SLCO3A1, SLF2, SLFNL1, SLMAP, SMAD4, SMARCA1, SMARCD3, SMC1A, SMC3, SMC6, SMDT1, SMIM5, SMURF1, SNAPC2, SNCAIP, SNCG, SNRNP35, SNRPF, SNRPN, SNTA1, SNUPN, SNX1, SNX9, SOCS3, SOD2, SOD3, SOFU1, SORBS1, SORBS2, SORCS2, SOX10, SOX11, SOX14, SOX17, SOX4, SP110, SPAG9, SPANXA1, SPANXB1, SPATA12, SPATA31E1, SPATA6, SPATC1L, SPCS2, SPRY1, SPTLC2, SRD5A3, SRF, SRGN, SRP19, SRPK2, SRPRA, SRR, SRRD, SRRM3, SRRM4, SRSF1, SRSF10, SRSF12, SRSF3, SS18, SSB, SSC4D, SSH1, SSRP1, SSTR1, SSU72, ST13, ST14, ST18, ST8SIA2, ST8SIA3, STAM2, STARD3, STAT1, STAT2, STEAP4, STIP1, STK17B, STN1, STON1, STUB1, STX16, STX1A, STX2, STX3, STYK1, SUB1, SUCLG2, SUN3, SUN5, SUPT3H, SVEP1, SVIL, SVIP, SYDE1, SYN3, SYNC, SYNCRIP, SYNGAP1, SYNJ2, SYNM, SYNPO, SYNPO2, SYT12, SYT3, SYT6, SYT8, SZRD1, TAB3, TACC2, TACC3, TAF11, TAF13, TAF3, TAGAP, TAGLN, TARDBP, TAS2R5, TBC1D16, TBC1D9B, TBCB, TBCD, TBX2, TBXA2R, TCAF2, TCEA2, TCEAL2, TCEAL3, TCF12, TCF25, TCF3, TCF7L2, TCP1, TEAD1, TEAD2, TENM1, TERT, TES, TEX11, TEX264, TFG, TFPI, TFPT, TFRC, TGFBR3, TGIF1, THBS1, THBS3, THEMIS2, THOC2, THOC5, THRA, THRAP3, TIA1, TIAL1, TIFA, TIMM10, TIPRL, TJP1, TK2, TLE3, TLE4, TLK1, TLN2, TM9SF3, TMCC1, TMCO4, TMEM156, TMEM160, TMEM161A, TMEM171, TMEM174, TMEM176A, TMEM176B, TMEM184A, TMEM201, TMEM204, TMEM213, TMEM239, TMEM25, TMEM259, TMEM38B, TMEM39B, TMEM40, TMEM50B, TMEM63A, TMOD1, TMPO, TMTC1, TNC, TNFAIP3, TNFRSF10B, TNFRSF13B, TNK2, TNNT1, TNPO2, TNPO3, TNRC18, TNRC6B, TNS1, TNS4, TOMM20, TOMM40, TOP3A, TOR3A, TP53, TP53I11, TPCN1, TPCN2, TPD52L2, TPD52L3, TPM1, TPM2, TPSD1, TPSG1, TRAF4, TRAF6, TRAK2, TRAM1, TRAM1L1, TRAPPC3, TRIB1, TRIM15, TRIM3, TRIM33, TRIM34, TRIM39, TRIM7, TRIM8, TRIO, TRMT1, TRMT2B, TRMT61A, TRNAU1AP, TRPM4, TRPM6, TRPM7, TRUB1, TSACC, TSC22D1, TSC22D2, TSEN2, TSNAX, TSPAN2, TSPAN7, TSPEAR, TSSK6, TTBK2, TTC22, TTC36, TTC39C, TTC9B, TTLL1, TTLL10, TTLL3, TTLL4, TUB, TUBA3C, TUBD1, TXN2, TXNDC15, TXNIP, TXNL4A, TYMP, TYR, TYRO3, TYSND1, TYW2, UBA5, UBA6, UBE2D3, UBE2D4, UBE2F, UBE2H, UBE2J2, UBE2L6, UBE2QL1, UBE2V2, UBE3B, UBL5, UBN1, UBR5, UBTF, UBXN10, UBXN2B, UBXN4, UCHL3, UCK2, UFSP1, UGCG, UGGT1, UGP2, ULK3, UNC13D, UPB1, UPF3A, UQCR11, UQCRH, USB1, USHBP1, USP1, USP12, USP16, USP22, USP29, USP36, USP40, USP46, UTP11, UTP23, VAMP1, VAMP8, VANGL1, VASP, VAV2, VCF2, VCX2, VDAC1, VDR, VEGFA, VEZT, VGLL4, VIL1, VIP, VIPR2, VMA21, VMP1, VPS13B, VPS16, VPS26B, VPS35L, VWA5B2, VWA7, VWF, VXN, WAC, WARS1, WAS, WASL, WBP4, WDR1, WDR41, WDR70, WDR73, WFIKKN2, WIPF1, WIPF3, WIPI1, WIPI2, WIZ, WNT5B, WNT7A, WRAP53, WRAP73, WSB1, WTAP, WWC1, WWOX, WWTR1, XAF1, XKR8, XPR1, XRCC1, XYLB, XYLT2, YAP1, YBX1, YBX3, YIPF1, YJEFN3, YLPM1, YRDC, YTHDF2, YWHAZ, YY1, ZAN, ZBP1, ZBTB11, ZBTB20, ZBTB38, ZBTB47, ZC3H11D, ZC4H2, ZCCHC13, ZCCHC24, ZCCHC9, ZDHHC1, ZDHHC13, ZDHHC3, ZDHHC6, ZEB2, ZFHX3, ZFHX4, ZFP36L2, ZFP91, ZFPL1, ZFPM1, ZFPM2, ZFTRAF1, ZFYVE28, ZIC1, ZKSCAN1, ZKSCAN7, ZMYM6, ZMYND11, ZMYND8, ZNF106, ZNF174, ZNF202, ZNF207, ZNF208, ZNF212, ZNF219, ZNF221, ZNF235, ZNF273, ZNF280D, ZNF282, ZNF3, ZNF346, ZNF358, ZNF37A, ZNF45, ZNF500, ZNF503, ZNF548, ZNF592, ZNF599, ZNF618, ZNF629, ZNF660, ZNF672, ZNF79, ZNF837, ZNF865, ZNF92, ZRANB2, ZSCAN5A, ZYG11B, ZZEF1
